Gene lists read by software from the paper's tables and supplementary files (Rummagene). Names were converted to human gene symbols, whatever the organism studied; row order is not kept.

Genes (13): TFRC HMGB2 RPL30 PECAM1 CHI3L1 ACSL1 GM2A PSMC1 ACSL3 TAP1 RAB7A LACTB PTGS1
Column: id2c00457.nxml--protein
Caption: as involved in 10 GO biological processes, mutual among proteins and transcripts reported in **Table 1**  The 10 GO Biological Processes of the Proteins Dataset and Transcripts DatasetDHDHCHIT1CH25HTFRCTFRC, HMOX1NME3COL4A1FBP1BPIABCG2, SLC47A1, ANO5

Genes (8): COL4A1 CH25H BPI DHDH CHIT1 TFRC NME3 FBP1
Column: id2c00457.nxml--transcript_s

Paper: PMC10012269
